Paper: PMC8102483 (part 6 of 9)
Gene lists read by software from the paper's tables and supplementary files (Rummagene). Names were converted to human gene symbols, whatever the organism studied; row order is not kept.

Column: 41419_2021_3724_MOESM8_ESM.xlsx-IM_DC1_CtrlPsor_DEG_SigDownGene-Unnamed_0
Caption: chart in (Fig. 3D) and all differential expression data was listed in (SI Table **4**)  Supplementary table 4
Genes (27): MS4A4A, KRT2, RPS4Y1, FOLR2, ASTL, GPR34, ME1, SHC3, FRMD4B, DDX3Y, ITGAM, METTL21A, SCN9A, DNM1, GNG2, DENND11, SLC40A1, HLA-DRB5, NKRF, RNASE1, NAV2, ARHGAP6, RCBTB2, DAB2, LILRB5, EGR2, SEMA4A

Column: 41419_2021_3724_MOESM8_ESM.xlsx-IM_DC1_CtrlPsor_DEG_SigUpGene-Unnamed_0
Caption: chart in (Fig. 3D) and all differential expression data was listed in (SI Table **4**)  Supplementary table 4
Genes (287): TCIRG1, S100A2, GID8, NXF1, PERP, STAT1, LACTB, SLC39A9, KYNU, TRA2B, IFI27, TMEM263, AQP3, H2AX, PSME3IP1, BICDL1, UBP1, TARDBP, GFPT1, DAG1, RNPC3, PLEKHG1, TC2N, KRT16, CSF2RB, S100A8, DAXX, IER5L, NFE2L1, HMGCS1, NUP58, FAM43A, ACAT2, RASSF4, SURF4, NUDCD3, ANPEP, SCO2, NOLC1, EREG, PNKD, KLHL21, ADA, IFITM3, NUB1, TRABD, EHD1, SAT1, ITGA4, IKBIP, PTPN1, SEH1L, RPS6KA1, TM2D2, BAZ1B, SERPINE1, AP5Z1, TYMP, FAM107B, PRRC2A, BCL11A, ARID5B, FNDC3B, ST3GAL2, SYNGR2, MAD2L2, ST18, IL15, POR, H2BC5, GK, ZBTB10, TRIP4, PLK2, PTGES2, GJB2, LMNB1, KHDC4, FAM89B, PSMC6, RNF34, NICOL1, SMURF2, JAK3, APOLD1, ETS2, SOWAHC, ST3GAL5, MBD4, SLC16A3, HELB, IER2, STAT2, MINK1, FPR1, LAMA4, GIGYF1, VCPIP1, KRT6A, MED4, NRG1, TMEM154, S100A14, GCA, ANGPTL4, CATSPER2, DSE, MYD88, TECR, GPBP1L1, RND3, NAA25, ITPR3, MSH3, PLSCR1, MREG, RPL7L1, TXNRD1, CDC42EP4, TUBB4B, REPIN1, TYK2, LDLR, PLCB3, ERI1, INVS, S100A7, CCR7, ADM, MYO1G, C14orf119, C2CD4B, MCL1, PTPN11, GPI, RSRP1, FANCL, KRT6B, ACSS2, ISG15, NLRC5, SAR1B, CERS6, HAPSTR1, RABGGTB, BTG3, PKD2, VPS37A, SLCO5A1, MSL2, SRSF2, LYST, UBE2R2, SOD2, POLR2A, TRAFD1, H2BC21, TBC1D14, RPS6KA2, LPXN, FYTTD1, TSEN34, AOPEP, COL6A3, IRAK3, IDO1, NOCT, CYCS, ID1, PLAGL1, MAPK8, YKT6, STARD4, RPL9, ALKBH5, LRRK1, SLC41A2, KIF2A, ETHE1, RALA, C4orf46, KDM5B, DNAJC5, RHBDF2, IFI6, RBM22, PLXNA4, HLA-DQB2, ATG13, ARL6IP6, UAP1, ALOX5, SIRAL2, ID3, HSPA5, LYPD3, UBE2Z, LRRK2, LAMTOR2, IDI1, SMOX, NRARP, TRIM25, DDI2, COG3, DSG3, TMF1, FDFT1, LAP3, KCTD9, CEBPB, HOXA9, ATP6V0A2, EIF4G1, SMIM14, WDR76, S100A9, SRPRA, CD200, TMUB2, CHCHD1, CSKMT, GPR160, GAB2, TNFRSF11A, HDIP1, PIK3C2A, PTGIR, H2AC25, SHFL, ANKLE2, NEGR1, IER3, ZNF765, SMNDC1, FAM135A, SLC17A5, GLUL, PLGRKT, QSOX1, KANSL2, CLOCK, COXFA4L3, CYP7B1, TSC22D4, C1orf122, NUP54, HSPB1, HLA-DQA2, ITGA5, SPECC1, PEA15, TXNDC17, SERPINB4, GCDH, SHOC2, FAM53C, EIF4A3, PPP4C, SLC7A5, ATOSB, CCDC137, FBRS, CASP10, RAB9A, SERPINB1, FURIN, FRMD8, PRRG4, CSTA, SAMSN1, NMRK1, VMP1, BZW1, CCDC47, SERPINB3, HMGXB3, PIM1, PLD2, UCK2, JAK2, MON2, NFIL3, PML, SLC16A10, RAB18, MPHOSPH6

Column: 41419_2021_3724_MOESM8_ESM.xlsx-IM_DC2_CtrlPsor_DEG_SigDownGene-Unnamed_0
Caption: chart in (Fig. 3D) and all differential expression data was listed in (SI Table **4**)  Supplementary table 4
Genes (104): TCEA3, IQSEC1, SEPTIN11, HPCAL1, METTL21A, PLCB4, P2RX7, PTGER3, GATM, MGLL, CLDN4, FUT1, MTHFD1L, TLE1, IL16, HBB, SGK1, PPM1F, ITPKB, CREB5, MYO1E, BCAS4, ASAP1, VEZF1, NAV2, AEN, CLCN5, TLE3, NCKAP5, C1orf54, HIBCH, CD276, SEMA4A, CST3, GFRA2, CD40, MAMLD1, MTSS1, DUSP5, ADGRD1, ARRDC2, ADORA2B, SLC43A3, HCAR2, TEX14, RAB7B, RPS4Y1, USP9Y, THRB, DDX3Y, IL36R, RASAL2, ME1, ZFYVE28, MMP9, ALOX15, OAF, WRN, GABRG3, ABTB3, DNASE1L3, TVP23A, EMP2, SHC3, RGCC, KRT1, UBASH3B, IL1R1, COLGALT2, ZNF704, IL18R1, ATP10A, IL1R2, CLIC2, SLC13A1, CCRL2, CCL3, LY9, PLEK2, CSTB, HLA-DRB5, UST, DNAI2, CDH23, TIAM1, NRROS, ALPK3, EGR1, CCL4L2, CD84, PMEPA1, ASTL, DMKN, KMO, CD1E, SGMS2, ANKDD1A, KIF16B, FOLR2, TAF4B, GEM, DHRS9, CCL4, MAP4K4

Column: 41419_2021_3724_MOESM8_ESM.xlsx-IM_DC2_CtrlPsor_DEG_SigUpGene-Unnamed_0
Caption: chart in (Fig. 3D) and all differential expression data was listed in (SI Table **4**)  Supplementary table 4
Genes (648): GRINA, SDHD, NPAT, CLPTM1, SF3B5, BCL2L13, OLFML2B, LDLR, PLAGL1, FAABTP, ATOX1, SNX6, FPR1, MDH1, NT5C3A, EHD1, IFI27L2, UPF2, YPEL5, MANF, SREBF2, IDH2, ATP5F1B, TREM1, NICOL1, LENG8, STAT1, TAX1BP3, C19orf38, TGOLN2, DDX60L, GSDMD, PPP1R12C, SAR1B, D2HGDH, PSMD3, MARCHF2, C3AR1, NAIP, PSMB10, COPZ1, GTF2F2, BSDC1, SLC25A28, WAS, CPSF7, SMARCC2, ATP6V0A2, RRAS, PCNX4, ADIPOR1, BICRAL, GANC, ITPR2, TMEM167A, MRPS5, LAMTOR2, MIGA1, NAPRT, LRCH4, OSCAR, CLEC4E, TSC22D3, MYL12B, TIMM8B, CYP2S1, PLCB1, ARAF, SH3BGRL3, NDUFA6, BCKDK, ACP1, JPT1, FANCL, CCDC32, CWC15, LPXN, GET3, CHCHD7, KRT14, TMC8, CREG1, GMFB, PITHD1, ACAP1, CISD3, PCED1B, AGTPBP1, REPIN1, CD14, SOD2, TOR1AIP2, S100A12, SRM, UNC93B1, FCN1, MFNG, H2AC25, CMAS, ATP5MJ, SECTM1, ZDHHC5, MAVS, MAP1S, RTL8C, ZNF652, RAE1, NME4, IRGQ, QSOX1, VTI1B, PSME1, MTIF3, SMC4, LAMTOR1, BMPR1A, UBA1, MRPS31, CD300E, LSAMP, ALKBH7, OLR1, RHOH, CSTF3, ATF6B, C6orf62, PDLIM7, TMEM147, UXS1, TEN1, HERPUD2, FBXL15, POLR2J, TRABD, RING1, ATG4C, LBR, UBE2V2, NDUFS5, FLVCR1, SUSD3, FCN2, GAPDH, ANKLE2, TBC1D9B, NMI, RAB2B, URM1, LILRB4, MAF1, DPP8, DERL2, AP1B1, ABI3, CEACAM4, PRMT9, ICAM3, KRT17, GCA, AP2M1, PPIH, DYNLT1, P2RY6, DHRS4, XPO7, HIF1A, GPS1, ZFTRAF1, RAB27A, ARID1A, TXN2, MIEN1, DCAF8, NFATC2IP, IZUMO4, H2BC21, ETHE1, DEF6, BMAL1, GPN3, POLR1H, UFC1, RPL9, CD163, ATP5IF1, USP25, UBN1, ACSL1, STARD4, CAMLG, XRN2, IFITM1, PSMC4, MRPL52, BROX, C1QB, RPS28, NPC1, DDIT4, ELL2, LYSMD2, CPD, RPL22L1, CEBPD, GRHL2, GK, APOLD1, CHCHD1, FAM120AOS, PGK1, S100A7, UQCR11, CGAS, FAM89B, ELK1, USP45, PTBP1, GAK, MARCHF1, CIB1, A2M, GYG1, GTF3C6, PSMB8, API5, YIPF3, LDHB, SNAPC1, CHSY1, SLC25A39, CCNDBP1, P4HB, NBR1, PTPN18, H2AJ, RICTOR, FDFT1, RRAGA, PLEKHJ1, TLR2, EIF1AX, JAK3, LAMP1, CHPT1, CDK19, CTSC, SORL1, IFT25, MPEG1, PLAAT4, GSTK1, PPP1R21, USP22, TYMP, GYPC, SAMHD1, FAM174C, RELA, HLA-A, KRT6A, PARL, HLA-F, F13A1, RB1CC1, BNIP2, KLHL2, TSEN34, NCOA4, SERPINA1, MYO1G, LMAN1, TPD52L2, SAMSN1, ATP5MC1, MGAT4A, UQCR10, RCOR3, ARL2BP, PGAM1, DNMBP, SKIC3, ALOX5, UBXN2B, SIRT7, DESI1, SMIM14, BCL7C, TNFRSF21, C21orf91, VPS35, PPP1CA, RHBDD2, SCPEP1, RPS6KA1, IRF7, ISG15, ZKSCAN1, TAP1, RBM14, LMBRD1, SERP1, EHBP1L1, SP3, PAXX, VAMP5, COMMD4, LYL1, PRKCH, POLE4, WTAP, RGL2, S100A9, HUS1, NEK9, AUP1, PSMG2, EBPL, RMDN1, COMMD8, RNF6, CALM3, TRAPPC1, ITGA4, CIMAP1B, PPP1R16B, GABARAPL1, EREG, ASGR1, CD2BP2, MITD1, VPS26C, PSMD8, CSTA, APAF1, GPR18, ATF7IP, PLEKHM3, BLOC1S1, TNFSF10, PAIP1, BRMS1, TXNDC15, CYBC1, PRR13, PTPRA, PIK3CD, GTF2H5, ARHGAP9, TCIRG1, SELENOO, AP2S1, SLC9A9, FES, RAB11B, CLEC4A, MRPS14, WDR45B, CCM2, IFNAR2, NRG1, NCKAP1L, RBMS1, NFU1, HTATIP2, ANPEP, SNAPIN, CCDC69, CD2AP, CTH, TBXAS1, ACAT2, IRF9, NLRC5, ARHGAP30, RTCB, COPS5, SHOC1, TANGO6, RNPEP, ARHGAP4, GNL3, SHOC2, ASPH, SART1, NDUFS7, DCXR, THAP2, FCGR1A, OGFRL1, CWC27, TESC, NADK, MIA2, TMEM176B, HIPK2, SNX27, TPGS1, USP37, MYD88, PLA2G7, CARD9, CNPY3, SPINT2, TMEM126A, RASSF4, PKN1, SEMA4D, CERKL, SUMF1, RNASE2, PRKAR1A, S100Z, LRP1, VRK2, SAMD9L, ARFGAP2, FUOM, MSMO1, ACADM, ZNF251, PSMB6, DNAJC5, LCLAT1, LRRC58, CLEC11A, TMEM141, PKD2, STXBP2, DUSP4, SUSD6, CDKN1B, TRIM25, SNX17, SLC2A3, ABRACL, NUDT21, MRPL47, GALK1, POLR2A, SCNM1, CTDSP1, HSD17B10, DLD, LYPD3, MDM2, PSMB3, PNPLA2, SRI, PABPN1, MPZL1, YWHAH, CD93, TAF13, PIM1, UPF3B, PIH1D1, C19orf25, TBC1D13, HSD17B4, ZNF467, NDUFA3, VMP1, PSMA4, REEP4, PSMD6, FLI1, S100A8, MXD1, MRPS30, ACAA1, GBP2, CD5L, PLD2, TRAPPC2L, GPC3, AMPD2, PPA1, PDCD10, PSMB2, YIF1B, PTGS2, VPS4B, ZDHHC2, NELFB, CTSD, JUN, EMC6, ZNRD2, TAF10, SELENOH, DPP7, MRPL20, PGD, TUT4, SRSF5, RBCK1, PLEKHM2, PCNX2, MYL6, SP1, UBE2M, CISD2, ABHD18, H1-0, MRPL55, PSTPIP2, STOM, DELE1, LEPROTL1, PAPSS1, CHTOP, TOR1A, PSMB1, DHRS7, MAT2B, GGA2, NAA20, PALD1, DENND10, CNDP2, MCRIP1, PPP2R3C, NUCB1, CTDSP2, ZNF721, SLC25A3, MEGF9, EIF2S3, SENP2, TRIM56, AREG, GNB4, CFL1, APTX, ENOX2, SLC2A6, ZNF524, MAP1LC3A, GANAB, CYBB, VCAN, CDK2AP2, C1orf35, ISCU, ISOC2, EBP, LAP3, TIPARP, LMNB1, CYCS, IRAK3, AIP, NEK7, LPCAT1, HRH2, ACTA2, VKORC1L1, NDUFA2, CNIH1, NME1, ZBTB48, SP100, MYCBP2, SLC7A7, IDI1, MVP, S100A2, BCL6, APBB1IP, RETN, SCO2, KCTD12, KRT16, MNDA, PAXBP1, COPB2, MRPL41, FBXW5, RGS18, SHKBP1, SMIM7, SKA2, SPINT1, SIL1, ARF3, IFI27, TRAPPC12, CARS2, ASGR2, SLC16A3, NONO, PEX14, FBXL20, HLA-B, MED29, ARID5B, IFI35, FARSA, SP110, RNASEH2C, DAGLB, DHTKD1, PGAP6, IFITM2, SCAND1, TPGS2, MBD4, STAB1, ELOVL1, GALC, PPCS, SUCLG2, NFKBIZ, RPL7L1, C1orf122, SERPINB1, PTPN11, NDUFA9, ATG12, NGLY1, ZNF586, IL10RB, PPP1R9B, POLD4, CDH12, CTSA, NIPAL2, TMEM170A, PSME2, ARRB2, MSRB2, NFE2L3, KRT6B, SLC8A1, PPP4R3A, APBB3, FDPS, LFNG, ZNF765, BEX4, AOAH, UNC119, TP53, DVL3, GGT5, ALAS1, RANBP2, IFITM3

Column: 41419_2021_3724_MOESM8_ESM.xlsx-IM_Lg_CtrlPsor_DEG_SigDownGene-Unnamed_0
Caption: chart in (Fig. 3D) and all differential expression data was listed in (SI Table **4**)  Supplementary table 4
Genes (32): HLA-DRB5, NXN, TSPAN13, LRBA, EPCAM, PXDC1, SLC18A2, ELL2, LARP1B, DSP, SOX5, DENND2C, MYO6, CYTH3, STRBP, NR4A2, BCAS3, GALNT18, CDC42EP3, CDH20, VPS37B, RAMP1, LGALS7, OLFM2, U2AF1, GPC6, DDX3Y, SLC38A1, IL1R1, RAPH1, ABCC3, INTS6

Column: 41419_2021_3724_MOESM8_ESM.xlsx-IM_Lg_CtrlPsor_DEG_SigUpGene-Unnamed_0
Caption: chart in (Fig. 3D) and all differential expression data was listed in (SI Table **4**)  Supplementary table 4
Genes (304): MIGA1, S100A7, TYK2, RELL2, GDI1, FLNA, GMIP, EFHD2, NSD1, TYROBP, FGR, PATL1, BTF3L4, GPX4, ARID1A, ILK, PSMA4, GRN, DGKB, ACTB, RBM4, B2M, CCM2, MTMR9, VASH1, CD48, SNX5, PRKAR1A, ZNF518A, INAFM1, MX1, STK38L, CEP44, KIFC3, DCD, SEPHS1, RPL9, ERH, CAPZA1, TNRC18, ABHD5, PRPF31, GUCD1, RPUSD1, PPP4R1, P2RY6, ABL1, SIPA1, RAB11A, KARS1, LY96, BMP2K, ZNF714, TAPBP, ISOC2, E4F1, NEDD1, CALM2, MRPL23, DAZAP1, VPS35, SEPTIN7, ARF6, ATP13A1, CALR, HNRNPH2, ZNF467, BICD1, CYRIB, SHARPIN, PPP1R35, CPPED1, PPP4C, GMEB1, UFM1, CNIH1, RPL7L1, RBM3, SDF2L1, ARF4, HAPLN3, PRMT2, KRTCAP2, LASP1, WAS, MICAL1, PSMB10, PSMC1, HCK, CX3CR1, PTBP1, DBNL, LFNG, SPPL2A, CLTC, MBOAT7, TIMM17B, XAF1, POLR2H, DOCK10, CHUK, MRPL52, UNC13D, SCAMP2, MVD, RHOG, USP22, MNDA, SAMHD1, SNX20, PIK3CG, CDC42, OSCAR, TLR2, PPP3CB, DGUOK, MBP, DPP9, SRSF2, TMEM60, MS4A7, MYH9, ICMT, DBR1, DPP8, EDF1, ANXA2, AHR, TNFSF10, GAS2L1, LPGAT1, MYO1F, PCYOX1, NMI, RABGAP1, ZCRB1, CASP4, ZNF562, LCP1, DNAH14, WDR1, COPE, PPA1, CD93, DMTF1, UTRN, TNPO1, CTNND1, R3HDM2, IFI16, ATP11B, ACO2, ADNP, STAT1, FBL, TMSB10, BRD4, VIRMA, MEF2A, GNAI2, CDC50A, AOAH, SLC7A7, SERF2, EED, NFYB, PLAGL1, LRMDA, ARPC5, KIAA0930, PPP1R12B, CISD1, TMSB4X, GSTK1, PTPRC, PPP1R21, CTDNEP1, PNRC2, PRPF8, NICOL1, SNX6, PYM1, PSME2, ZNF431, DCAF7, SPCS3, SELPLG, PDCD5, PTAR1, SUSD6, NSRP1, SETDB1, GSN, NEMF, TFEB, SYK, TMC8, MRPS34, CAPNS1, TAP1, HLA-C, SNRNP25, PARP9, GPSM3, JAK1, ANKRD11, PWWP2A, HLA-DQA1, UCHL5, SART1, EHBP1L1, CCDC12, CD5L, HLA-A, ACTR2, OS9, PRELID1, PGM2, NOD2, COQ9, MRPS26, CNDP2, TNFRSF1A, TMC6, ABI3, NAIP, UBE2K, PLXNB2, EFNB1, PTEN, HLA-B, CRYBG1, TRABD, TMED7, PHC2, LMO2, SEC61B, ARF3, DSE, CSF3R, PWP1, AP3D1, FKBP5, SNX10, LIMK1, MROH1, ATP5MJ, TRNT1, IL17RA, HNRNPD, UBE2V1, RGS18, RAB3GAP2, CCDC88A, TYMP, SRSF1, TPM3, FAF2, EIF4G2, IL13RA1, KLHL5, SKIL, ITPR2, ANP32A, ZNF609, CSNK1A1, RIN3, NUP93, PSMD1, QARS1, DUS1L, NCOA4, JTB, PJA2, ZYX, FAM168A, APOBR, HCLS1, FAR1, CERKL, MYL12A, RPS28, UBE2E2, RNF19B, HLA-F, R3HDM1, RABGGTB, IDH3G, BLOC1S6, PRR14, SLC27A4, MGAT4A, DAGLB, COPG1, AP3B1, LMBRD1, CFL1, DEGS1, CENPB, IQGAP1, UBALD2, FPR3, MOB1A, TGOLN2

Column: 41419_2021_3724_MOESM8_ESM.xlsx-IM_MastC1_CtrlPsor_DEG_SigDownG-Unnamed_0
Caption: chart in (Fig. 3D) and all differential expression data was listed in (SI Table **4**)  Supplementary table 4
Genes (11): MYADM, ADGRE2, GPAT3, CCL4L2, RAB38, KRT1, ELOVL7, DMKN, TBC1D30, CSF2, FER

Column: 41419_2021_3724_MOESM8_ESM.xlsx-IM_MastC1_CtrlPsor_DEG_SigUpGen-Unnamed_0
Caption: chart in (Fig. 3D) and all differential expression data was listed in (SI Table **4**)  Supplementary table 4
Genes (723): TPM3, PRKCH, RC3H1, EIF4G2, BAZ2A, RPL4, DUSP16, COX7A1, NPLOC4, BBS9, AGFG1, FGFR1OP2, RBBP7, ARFGEF1, GCC2, USP33, NOP53, YPEL2, UBE2I, TMEM65, DEK, HMGB2, WTAP, CFL1, RUNX3, POLR1D, NSD1, ZNF638, RPS18, TUBB4B, TTC1, PTPRA, S100A9, LSM8, S100A7, ETHE1, RBM17, ATOSA, GATAD2B, IL1R1, XRCC5, RIN3, FAM193A, BRK1, OPTN, PFN1, RPS2, AHSA1, WIPF1, RPS27, NOSIP, MYO1F, ABHD17A, SPTBN1, DRAM2, PLCL2, ISG20, NDUFB11, RPL10A, GMCL1, PSMB2, ATP6AP2, RPS27L, ARHGAP12, SSR2, RAB11A, FBXW8, AP2B1, FMNL1, SENP6, MRPL23, TMSB10, CHMP2B, SNU13, RPL29, APOBEC3G, RPS9, ZNHIT1, RNF115, PSMC6, MICU2, HDLBP, GNAI2, PDCD10, RAB1A, ZNF148, EDF1, CANX, RBIS, RANBP2, RPL27, B4GALT1, RPL13A, FLI1, SNRNP70, IFI6, NCOA7, MRPL41, EED, EIF3F, IGFBP7, S100A6, HLA-B, MBNL1, TASOR2, EIF3H, TMA7, ELOB, GNL3, DCP2, INPP5D, BSG, PDE4D, LAMTOR4, SELENOH, GPR132, SEMA4D, BBLN, R3HDM2, H2AJ, COXFA4, ENO1, EIF4A1, DPYSL2, LPIN2, CD47, CYC1, PRELID1, SH3GL1, RAB27A, CD74, NABP1, EIF4A2, FAM133B, ANP32A, CHD9, TPM4, ZNF83, DDX3X, RPS16, NDUFB1, TCF7, YPEL3, RGS1, CLEC2D, BBIP1, SOS1, EIF4A3, ACTG1, PRPF39, MTMR3, SLC25A3, SUMO3, PSMD13, DYNC1I2, PHF14, YBX1, ACTB, AKNA, TMEM14C, SELENOW, PTK2B, RPS10, PSMA3, MZT2B, RNF181, VPS13C, PIBF1, RPL36, CLTC, SRSF2, SBNO2, FCHSD2, CAPNS1, NDUFA12, RSRC1, TRIM28, ANK3, TNFRSF1A, LRCH1, CA5B, DCD, SCAND1, PTCD3, TRAPPC1, TNFSF10, BRD7, PRMT9, MFF, TRAM1, CORO1A, RPS6KB1, TMEM184B, UBE2K, DDX46, RPL13, CDC37, RDX, COX6C, CARD9, EVL, TAPBP, PSMB7, HNRNPD, CHCHD2, ERP29, ERH, RPLP2, NCK2, MLLT3, RPS6, VPS13B, P4HB, SMG6, UQCRQ, PSMA7, UIMC1, FOXO1, ZNFX1, SSR4, GSTP1, MYL6, RACK1, ANAPC5, PABPC4, MIF, FOXJ3, DBI, ARHGEF3, HMGB1, TSC22D3, PQBP1, GPSM3, ACAP2, TIMP1, NCOR1, KRT16, UBALD2, CD109, TBC1D22A, WDR82, ATG7, RAB13, TAF10, HNRNPK, ERGIC1, SOAT1, COPB1, SHOC2, CCM2, KAT6A, NASP, SH3BGRL, TM9SF2, RIGI, NUFIP2, TAOK3, ATP5MJ, ATF7IP, SLC4A7, NAA10, C1GALT1, PSMA2, CYTIP, XPO6, SAMD3, OST4, ROCK1, ANKRD44, EPB41, RPL18A, MAGOH, PARK7, RPL3, RPS29, CHFR, CDC27, CGGBP1, CASP10, CALM2, TMEM256, SERBP1, HNRNPA1, CCT7, CBX3, SMURF1, BAZ1A, RPAIN, TMED9, SYNRG, AFF3, AQR, IFITM3, NEK1, EEF2, ADAM10, ITM2A, SNX30, SELENOF, RANBP1, EXOC4, PTPRC, RAB3GAP1, ITFG1, FLNA, TXNL4A, CD52, NDUFA3, MYCBP2, PTMS, TMSB4X, AUH, ASCC1, RSRP1, SRSF3, PNP, MVP, TMEM230, RESF1, DYNLT1, NRBP1, NANS, DNMT1, PTTG1IP, ZCCHC7, CTSZ, RPS28, FARS2, IFITM1, POLR2A, TMEM59, MVD, MYH9, SPECC1, MRPL20, NDUFB8, BIN2, NDRG1, RPS19BP1, CDC42SE1, MTHFD2, TLK2, AKAP8L, GUK1, TMBIM4, CST3, SPIDR, TPST2, JAK1, DIAPH1, MANBA, STK17A, GLIPR2, UGP2, CTSC, DAPK3, ATXN10, UPF2, SERF2, ZZEF1, JPT1, CTSW, ZNF644, NDUFV1, CDKAL1, PPP2R5C, SEPTIN2, EWSR1, GTPBP1, IL2RG, ITGB1, GNAS, POLE4, ZNF800, COX6A1, RALA, ZMYND8, COX7B, AAK1, CREBRF, PIK3C2A, INPP4A, CCND3, ARHGAP15, MED10, CCDC88C, UQCR10, RASA2, TRIP12, YES1, MLLT10, TNIP1, WDR33, AKAP10, CRTC2, MAP3K14, RBX1, ADAR, ODF2L, SUSD6, PIM1, DCAF7, CRIPT, LSM4, ATOX1, ANXA5, CBLB, STAT1, APRT, ARMC8, TXNIP, RBM23, SCML4, RPRD2, PSMA1, SURF4, GOLM2, RBM26, SF3B5, RBL2, GGCT, CLTA, GSPT1, RPL9, S100A8, CD7, SNRPA, UBAC2, HELZ, LRCH3, UXT, INVS, SUCLG2, ZC3H15, WDR70, ILF3, AURKAIP1, APLP2, CHMP2A, G3BP1, RAB6A, CCDC91, NOP10, DECR1, SF3B2, JAK3, SNRPA1, PAPOLG, RPL21, CFLAR, TMC8, LTC4S, COX14, PHPT1, TPSB2, EDEM3, HLA-C, IKZF1, MAP1LC3B, CHCHD3, CDYL, DCXR, CIB1, TIMM8B, MED13L, NFKB2, EIF3L, SEPTIN7, RC3H2, COMMD4, NDUFB10, MYL12A, JMJD1C, RBMS1, RNF139, PRKDC, TUT4, MAP2K2, AP2S1, NDUFB2, PLEKHO1, SRP14, RPL27A, YWHAB, ATP5MC3, PDIA3, RPL17, SEC14L1, FAM177A1, NRP1, HP1BP3, RPS17, YTHDC1, SYMPK, ARPC5, MEF2D, SP100, IFI16, BTG1, KDM6A, TNRC6A, VEZT, STAU1, UBXN1, TIMM17A, NDUFS5, ATM, MANF, ITCH, FIS1, AUTS2, SMCHD1, ATP5F1E, AKIRIN1, ACAP1, HNRNPF, TMEM248, ATP6V0B, NLRC5, GTF3A, IL7R, RICTOR, TMEM147, C19orf53, RANBP9, IFI27L2, SRP9, RSF1, VEGFB, MRPL34, UBA52, CAPZA2, VPS8, GYPC, NDUFS8, CALR, NAA20, ARFIP1, ECE1, PTPRG, SNRPB, RPL23A, TNRC6B, HYCC1, POLR2B, NDUFA13, RAP1GDS1, ENY2, NOP56, RBPJ, PET100, CLSTN1, OGT, LPP, PACS1, TENT5A, CASP2, MYL12B, CDKN1B, TMEM167A, HLA-A, CMIP, LSM5, RUVBL2, RAPGEF1, GSTK1, ANKRD10, HDAC4, SATB1, UFC1, PSME1, COX20, ARHGEF7, RAP1B, ATP5F1D, PPHLN1, SC5D, LGALS1, PNISR, PSME2, MCUB, PSMC5, ABR, RAB3GAP2, FNBP4, TMEM50A, CBL, PPA1, MSN, RPS19, CYBA, EEF1D, GTF3C6, AP2M1, SLTM, PSMB8, FAM50A, SRSF5, SF3B6, HNRNPR, B2M, NDUFB3, GPHN, KMT5B, TSPAN9, COX6B1, NDUFA6, OSTC, FAM89B, DDX39A, PPIA, ITGAE, RPL35, TRABD, PSMB1, ARHGDIA, SNX9, POLR2L, KANSL1, RNF10, MBP, DNM3, EIF4E2, RNASEH2C, BOD1L1, RPN1, MLXIP, TP53BP1, EMD, EPSTI1, SLIRP, PIK3R1, LY6E, STIM1, SPG7, PPP4R2, TBL1XR1, UTRN, ARID5A, MED13, DUT, SESTD1, RPL38, KRT6A, SDF4, NUB1, SYTL3, PSMB9, SEM1, MICOS10, VAMP5, PRKCQ, APOLD1, ROCK2, POLR2J, NSMCE2, PHC3, TPI1, FBXO34, TPP2, PLEKHA2, MRPS21, SUB1, PTBP2, SLC30A7, PRRC2C, SMIM19, CXCR4, CCT3, ATRN, CLEC2B, SRP19, RB1CC1, S100A13, HNRNPUL1, CASC3, CIAO2B, MOB1A, GPS2, COX5A, ADI1, CDK12, H1-10, ANAPC16, CELF2, TUBB, SMURF2, ZSWIM7, ANAPC11, EIF3I, CNOT6L, PRMT2, MGAT4A, UQCR11, RPS5, BCL2, GDI2, LPIN1, SPCS1, ATP5MF, DDX5, ZNRF1, VCP, TNFAIP8, IFITM2, IL2RA, CAPZB, TAF1D, PHF20L1, SRRM2, MDH2, FUS, NUCB2, HNRNPA3, BCLAF1, VPS26A, RPLP0, ZBTB44, SPCS3, DPYD, FKBP1A, TMCO1, TMEM259

Column: 41419_2021_3724_MOESM8_ESM.xlsx-IM_MastC2_CtrlPsor_DEG_SigDownG-Unnamed_0
Caption: chart in (Fig. 3D) and all differential expression data was listed in (SI Table **4**)  Supplementary table 4
Genes (6): ANKRD33B, SERPINB1, TBC1D30, HSPD1, IRAK2, DNAJB1

Column: 41419_2021_3724_MOESM8_ESM.xlsx-IM_MastC2_CtrlPsor_DEG_SigUpGen-Unnamed_0
Caption: chart in (Fig. 3D) and all differential expression data was listed in (SI Table **4**)  Supplementary table 4
Genes (511): CPA3, HNRNPK, CD52, PBX1, SCAND1, FOXP1, TNFSF10, ATP6V0A2, GCNT4, TGFBR2, MTLN, TMSB4X, IQGAP2, MRPL16, NDUFA1, TSC22D3, TMEM141, COX17, SLC18A2, NDUFA11, SRI, IFI6, TMEM59, SSB, ATRAID, SEC61G, YES1, TMEM176B, NCOA3, TXNDC17, NDFIP2, P4HB, CLU, CTSB, ARL2, KRT16, GPC6, HMGN3, BBLN, TPSAB1, CALM2, CAPZA1, CAMKMT, NIBAN2, TIMP1, SON, EPB41L1, HPGDS, DIAPH1, CLNS1A, TMSB10, CD48, CALU, PPP1R14B, KCNQ1, SDF2L1, ARHGEF3, GOLIM4, SHOC2, B2M, COX6B1, AGPAT5, NDUFA13, SCG2, HDAC4, ENPP3, CALM3, ATP5F1E, LAMTOR5, SRSF9, DYNLL1, LAPTM5, MRPL41, CMC1, ALS2, HEBP2, CAPNS1, UQCR11, FCER1G, VAMP8, SRGN, TMEM245, KIT, CFDP1, SNRPB2, TMEM258, GLOD5, ATP5MC1, SLC40A1, UQCRH, GAB3, CAPG, EDF1, FBXW11, GRAP2, S100A9, CD63, ALOX5, PSME1, POMP, ZNRF1, GABARAPL2, NDUFB11, MANBA, NAP1L1, YWHAQ, UBL5, TPSB2, SERPINB6, CTTNBP2, DCAF6, PIK3AP1, ATP5MC3, COG5, LCP2, BACH1, ARHGEF6, TXNIP, GSTM3, ATRX, SEC61B, CTNNBL1, POLR2L, VPS28, SAMSN1, NUCB1, CHCHD2, NDUFA3, EIF3F, RPN2, DCD, PRKCB, H2AJ, PSME2, TMED9, ALOX5AP, DPYD, LCP1, STXBP5, SLC25A3, USP48, LAPTM4A, IL18R1, TBC1D5, DOCK11, RHOG, LUC7L3, MRPL33, PSMD13, XRCC6, RABAC1, ATP5MG, NUP50, ITM2C, KRT14, DDX17, RUNX1, MYO16, SOS1, PSMB1, PTGS1, IQGAP1, ATG7, RPL9, GATA2, FRY, SPIN1, PIK3CB, CST3, NDUFC1, COPE, ADCYAP1, TTC17, RNF38, DDAH2, SRSF11, RBM33, PKIB, CAP1, LDB2, COX5B, BTBD7, MS4A2, BTK, CTSG, MANF, TMEM154, CYRIB, DRAP1, PSAP, ATP6V1F, PSMB6, NDUFS8, PHPT1, NR3C1, ITGA9, COX7C, AREG, NEDD9, NFATC3, SND1, TAGLN2, RAB27B, ARHGAP15, CD47, MYL6, CDK15, COX6A1, ARPC2, DLG1, WDR41, WDR45B, HSBP1, MAPRE1, R3HDM2, MYL12A, ZC4H2, BASP1, MYDGF, ELOB, LTC4S, RBBP7, ARHGDIB, ACTR2, GAPDH, TTC39B, COX20, NDUFS6, SELENOW, NSMCE1, LARP4B, EWSR1, ATP5MJ, ARPC5, PRDX6, ATP6V0E1, UBE2K, NDUFS5, ACTB, ANP32A, BATF, SUPT20H, CCDC85B, HSP90B1, SSR4, BST2, SRSF7, ARL6IP4, GSK3B, PRIM2, CCSER2, TPM4, LINGO2, A2M, CLTC, SPCS3, NICOL1, ATP5F1D, RAPGEF5, TMEM230, PZP, PLCG2, HLA-B, LIF, CYBA, AHNAK, CDC37, LEPROTL1, PTMS, AKAP9, ATP8A2, SERF2, ABI3BP, NBDY, RBIS, NT5C, CIAO2B, SNX6, STXBP6, SMYD3, PON2, C21orf91, MORF4L1, RIN3, PFDN2, TGOLN2, HINT1, PRDX3, PARK7, XPO6, ARHGAP6, ATF7IP, ARID1B, ARF5, ACYP2, RANBP1, PPIB, AFF2, PBX3, CD46, SYNGR2, ITM2B, COX6C, CD82, S100A2, PDZD8, CUX1, PYCARD, TXNL4A, ITPR1, RSU1, ABRACL, HERC4, UQCR10, NDUFAB1, TOMM22, ETNK1, OSBPL3, DUSP6, IFITM3, SP100, CALB2, IL2RG, NDUFB2, GTF3C6, FCER1A, ST3GAL4, ENSA, MAML2, TYROBP, ASB3, BIRC3, STX3, CST7, PSMB3, RHOBTB3, ARF1, GNAQ, C1QBP, TFDP2, RGS6, COX8A, SUB1, RNF181, AHR, PRKDC, RNASEK, AUH, KTN1, PEPD, UBXN4, FYRD1, LGALS1, TPSD1, MRPL52, RPL3, AGTRAP, SNRPD1, RAC2, AP2S1, ZMYM4, EIF1AX, TALDO1, SLC11A2, USO1, FOXJ3, DBI, ADAM12, FLOT1, TBCB, SLC2A3, RNASEH2B, IL33R, S100A7, CMTM6, RRP1B, SSBP3, COX7A2, SH3BGRL, FHL1, NSD1, FLI1, CTNNB1, RAPGEF2, WWOX, S100A8, MYL12B, ITGB1BP1, SERBP1, SMARCAD1, MAST4, SELENOH, EXT1, NDUFB3, LSM6, FERMT2, HLA-C, EIF4A3, TMEM50A, CAB39, VDAC1, HDC, UTS2, CMA1, DPYSL2, CELF2, ATP8B4, BIRC6, SOCS1, LY6E, BUD31, TMBIM6, SNRPG, SFT2D1, ISG15, KAT6A, ATP5MK, HIF1A, RGS1, TIPARP, CD58, TRAPPC1, CDC42SE2, MTHFD2, ANKRD44, SEPTIN2, SLC39A11, GNG5, SPOCK3, LMAN2, GNAI2, THOC2, TNRC18, AP3S1, EXOC4, ATP5ME, ATP6V0B, OCIAD1, ENAH, KIF13B, ARPC3, NENF, DMD, HNRNPA3, MBNL1, BNIP3L, CALM1, IRF2, HLA-A, SIGLEC6, CD69, RPS9, DYNLT1, LDHA, APRT, LMO4, SNRPB, NLK, RNH1, FKBP1A, ATOX1, IFITM2, NDUFA6, TRMT112, SEPTIN7, MDM4, ERP29, VTI1A, RHEX, ZMYND8, WNK3, C19orf53, ACTR3, PROS1, NOP10, PRELID2, ERH, OSTC, ANAPC16, HCST, PTPRA, BCAP31, VWA5A, MACO1, P2RX1, SLIRP, HNRNPU, CLCN3, TMBIM4, SPNS1, ARGLU1, BAZ2B, FKBP5, BCAS3, UBE2I, PSMA2, SH3BGRL3, GPX4, CDCP1, ARID5B, KCNMA1, S100A11, IER2, CAPZB, NFIA, SRP9, MICOS10, NDUFB1, PICALM, ATP5MF, PFN1

Column: 41419_2021_3724_MOESM8_ESM.xlsx-IM_Mgl1_CtrlPsor_DEG_SigDownGen-Unnamed_0
Caption: chart in (Fig. 3D) and all differential expression data was listed in (SI Table **4**)  Supplementary table 4
Genes (220): TRIP10, ABCA13, FRMD4A, GBE1, ARHGAP5, B3GNT2, GRAMD1B, RGCC, AMD1, MFSD2A, LGMN, AGPAT4, ZHX2, SMG5, SDSL, THRB, TIAM1, KRT15, SOX5, NFATC2, SPTBN4, HTRA1, CNRIP1, NR1D1, TANC2, DTNA, MKLN1, MAMDC2, ZNG1B, SYNE1, P2RY14, VAT1, NRROS, ALDH1A1, ARHGAP22, TUBB6, ARC, RAPH1, DHRS9, SLFN11, SLC9A7, ZDHHC14, CCDC152, PPP1R10, RAB7B, PISD, DCUN1D4, CTTNBP2NL, WLS, ZFYVE16, PLEKHG5, ZBTB1, COLEC12, BCAR3, CTSL, EPB41L1, CCRL2, GATAD2A, ZBTB7A, TSPYL1, ANKDD1A, SHMT1, TNFAIP2, LONRF3, NR4A3, RAD51C, CXCL12, SLC26A11, LUZP1, GTF2H1, GPR63, IGF1, DNTTIP2, TRIB1, ABCA6, PDGFB, FNIP2, PPP3R1, ITSN1, SAMD4A, CACNB4, NELFCD, SLC35F2, PDPK1, CCL4, SMS, EI24, PPARG, GYPC, VCL, NPIPB5, CCL4L2, POU2F2, PPM1K, SIGLEC1, HIVEP2, PKIG, PDE4D, ITPKB, MFHAS1, KMO, INTS6, ATP6V1C1, EGFL7, MTMR8, IL1R2, RIPOR1, MMP9, GCLM, POLA1, RASAL2, GFOD1, LYVE1, HMOX1, U2AF1, ARL4C, NAV2, MYOF, SLC17A5, NR3C2, EGR1, FOLR2, LILRB5, MGLL, GLA, DAPK1, ITGBL1, DNM1, PRNP, RBBP8, GABRG3, CCL2, C5orf58, EGR2, GPNMB, PELI1, PDE4DIP, FNBP1L, MYADM, RND3, BCAT1, TMEM273, CABLES1, NDST3, CHST15, RYR1, BCAS4, DUSP5, ME1, ANKH, FGF13, SNUPN, SLC25A44, APLP1, SAV1, MAP2K3, MRAS, EDA, MSR1, CCL3, FGFR1, KDM6B, PRR5, PKNOX1, CD84, LPIN1, NRIP1, PHYH, ATP1B1, RASGRP3, TXNRD1, SNX9, NBPF10, EMP1, ST3GAL6, POFUT4, OSBPL10, HACE1, DMKN, DEXI, STK10, TOB2, ARHGAP6, CHST7, NFATC1, STK40, PLEKHG2, ALCAM, PURB, CCL3L1, METTL21A, PLAU, EGR3, AHDC1, CDCP1, BRAT1, OGDH, SEMA4A, ETV3, GATM, TICAM1, CFAP161, SNN, IMMP2L, ITGAX, HIVEP1, HLA-DRB5, PEAK1, HRH1, ZBTB4, SLC40A1, ERF, PXDC1, TAB2, SCN9A, NRP2, AXL, NPAS3, TNF, AFF3
